Paper: PMC5908898
Source: Rummagene, which extracts columns of genes from supplementary tables. Genes are given as human symbols even where the study used another organism, and not in the table's order.

Column: fimmu-09-00704.nxml--Unnamed_0
Caption: antibody panels covering the whole range of markers analyzed (100 µL per staining, Table **2**)  Natural killer cell surface or intracellular parameters analyzedAntitumor functionCD107aTNF-αIFN-γMIP1-βActivation markersCD69Granzyme BNKG2CNKG7PerforinSurface receptorsDNAM-1CX3CR1KIR2DL2KIR2DL1KIR3DL1CD16CD57CD1612B4NKp30NKG2DNKp46CD94
Genes (14): KLRB1, CX3CR1, KLRC2, NCR3, CD226, KIR2DL1, CD69, KLRD1, LAMP1, KLRK1, KIR3DL1, NKG7, B3GAT1, KIR2DL2
